Paper: PMC9439952
Gene lists read by software from the paper's tables and supplementary files (Rummagene). Names were converted to human gene symbols, whatever the organism studied; row order is not kept.

Column: 41388_2022_2413_MOESM2_ESM.docx-3-Name
Caption: of the expression of LVBU and CRC patients’ clinicopathological information were listed in Table **S1**  Supplemental tables s1-s4
Genes (14): ARG1, ASL, ASS1, BCL6, CDK2, CDK4, CDK6, CPS1, ODC1, OTC, PRDM1, RUVBL1, TCEAL1, YBX1
